Source: Rummagene, which extracts columns of genes from supplementary tables. Genes are given as human symbols even where the study used another organism, and not in the table's order.

Genes (5): CR1, CR2, PNMA1, PNMA2, PNMA3
Column: v1.xml-Table_1-Formulation_Code

Paper: PMC13684975
